Gene lists read by software from the paper's tables and supplementary files (Rummagene). Names were converted to human gene symbols, whatever the organism studied; row order is not kept.

Genes (41): ATE1, CDH5, CLDN1, CLDN11, CLDN12, CLDN14, CLDN16, CLDN17, CLDN18, CLDN19, CLDN2, CLDN20, CLDN22, CLDN23, CLDN24, CLDN25, CLDN3, CLDN6, CLDN9, CXCL8, EPHA2, ESAM, ETV5, FGF1, GEM, GRM5, KASH5, MARVELD3, MPDZ, OCLN, PATJ, S100B, SHBG, SYNE4, TACSTD2, TJP1, TJP2, TJP3, UBC, VKORC1, WNK4
Column: fphys-08-00156.nxml--Gene_symbol
Caption: expression of CLDN-15 was found to be significantly over-expressed in MPM specimens (q < 0.00**2**)  Claudins differentially expressed in MPM patientsUP-REGULATEDCLDN15DOWN-REGULATEDCLDN4CLDN5CLDN8CLDN10

Genes (5): CLDN10, CLDN15, CLDN4, CLDN5, CLDN8
Column: fphys-08-00156.nxml--Gene_ID

Paper: PMC5359316
